Paper: PMC11014425
Gene lists read by software from the paper's tables and supplementary files (Rummagene). Names were converted to human gene symbols, whatever the organism studied; row order is not kept.

Column: v1.xml-Table_2-Associated_genetic_loci
Genes (8): DTNB BTNL2 TP63 NRXN1 SFTPB GPC5 ACVR1B VTI1A
